Gene lists read by software from the paper's tables and supplementary files (Rummagene). Names were converted to human gene symbols, whatever the organism studied; row order is not kept.

Genes (742): SSRP1, KIFC1, GBP7, TNS2, PRDM5, WASF2, DIPK2A, FAM161A, LRP8, DQX1, SASH1, KCNK18, FOXO4, VPS36, HEXIM1, TAF1C, HYI, SRD5A3, IFNA21, PHF2, COL20A1, OGFOD3, CITED4, H6PD, TRPC3, SLC25A27, IGSF3, GK, CENPF, PCDHGB7, SARDH, ITSN1, FAM117B, PIK3CB, ZFHX4, TSPAN14, NLGN2, ZC3H4, CHD9, EBF1, HNRNPUL1, POU1F1, CABLES1, KIF3A, PRKD3, SLAMF9, DTNB, TINAGL1, EEIG2, MCM9, LRIG2, SATB1, FBXO11, USP7, ANKAR, C14orf93, PGGHG, HMGN5, DESI1, SKP2, PADI1, CAB39L, ITGAX, TROAP, LRP6, SH3D19, CYB5R4, CNOT6, FBXO36, SPACA6, SCMH1, TMPO, POLR3G, SRRT, RERE, UBE4B, POFUT3, CHTF18, EPHA5, LMOD3, METTL16, GPALPP1, LDB2, ANTXR1, CDKN1C, ANK2, INO80, SAMD12, ATP7A, DIS3L2, SLC22A12, SECISBP2, CHD3, WNT5A, ICA1, KLHL11, H2AZ2, CBX2, RFX3, SERTAD3, HOXA7, TTC5, IQSEC1, SLC1A3, PLEKHG2, KIF1B, NQO1, PCBD2, ANKFY1, KCNMA1, PTMA, INPP5F, HMCN1, ICE1, PDHB, POLR1B, RASA4, ANKRD62, AQR, VAC14, SBF2, SET, BRD2, TRIM2, MTCL1, YLPM1, SESN1, PRPF8, RBFOX2, FBN2, ZNF215, NR1I3, MPPED2, NDNF, FBXO7, SLC35B4, IFT81, PHF20, LRBA, DSC2, GPRC5C, HNRNPA0, SDR9C7, SAPCD2, HNRNPH3, MGA, PDCL2, PRRC2C, RFX1, AGAP3, PKN3, PMAIP1, BCLAF1, PLEKHH1, MEF2C, PCDHGA5, HR, CTDSP2, NAIP, ZNF639, EFNA5, RBM15B, SMR3B, XPO1, PPP1R3B, SAMD15, GPC2, NHSL1, MEGF9, NKX6-2, BTBD7, SYS1, NTNG1, MEX3A, SMARCA4, RSPO3, PPP2R3B, ZBED11, FOS, ST14, TFAP2C, PPP1R14A, MIDEAS, GATAD2B, TPST1, BAD, RIMS2, F2R, EMSY, ZNF589, PTPRN2, SAMD7, GLCCI1, BTBD2, TDRD6, MARCHF3, TSGA10, ASIC1, FBL, HECTD3, RUNX2, CCSAP, CDYL2, NAMPT, IRX2, MTMR10, PLCXD1, PLK4, ZNF185, TTC38, MVB12B, PPP3CB, ZCCHC3, TMCO4, CDK14, FYN, DSE, NUP50, KDM3B, KCNJ6, PDS5B, MTMR2, DOT1L, PLXNA1, ATP11A, MED16, PRKCA, PLEKHA2, CD2AP, PAN3, GSTA4, PHETA2, ARMC9, MKI67, SOX4, TES, EYA3, SMAD5, SETD1B, TBL1XR1, LGALSL, FASN, HIP1, DISP2, IVD, XDH, IL1B, SPANXN2, CCDC15, CILK1, POLE, ARID1A, EBF3, SIRT1, CPEB3, IL4I1, DPY19L3, MDM4, ERICH2, BRPF3, CCDC184, THEM4, PLA2G4C, RNF150, RUNX1, MARCKS, TRAPPC9, MANEAL, SMO, CST3, CCDC88C, USP19, NSD2, SETD5, RPS6KA2, TCF4, DIXDC1, BEND3, TAF4, INPP5E, SREBF1, NFATC1, SIRPD, SMAD4, DYRK1A, PROCA1, PIGQ, KAT5, KLF7, CFB, LONRF1, SLC16A6, STARD8, DHX57, PTAR1, HLA-G, CABLES2, NPAS2, DONSON, YOD1, PCDHGA7, MGAT5, ZBTB45, NCOA6, AMY2B, CACFD1, LIG3, IGLL1, TSC22D1, ZNF652, OR1D5, MED14, CDK10, B4GALT5, INAVA, PSORS1C2, VPS13B, OSBPL1A, PLG, SNRPA, FAAP100, KIF5A, MPDZ, COL5A1, ANKRD36B, TPK1, MATCAP2, MINK1, PRKG1, SIN3A, ZNF493, PGLYRP2, MOB3B, FREM2, SSH2, CD200, SCD, HBE1, SRSF8, SYP, HIRA, NFIB, MAN2A1, SPINK1, RS1, FCRLA, RALB, SGO2, CNR1, DHRS3, CNRIP1, ZBTB41, INSR, NEK3, MAP3K5, MAML2, RESF1, DNMT3B, PIGN, GFI1, SBSN, TRIQK, FAM193A, AFAP1L1, MYH10, KIF15, SMC3, ATP11B, TDP1, USP24, FSCN2, SLC9A8, B3GLCT, NCCRP1, MAML1, FAM168A, RNF208, PLAU, CSTPP1, FNBP1L, NUCKS1, HECTD2, EIF4EBP2, OCIAD2, KLF12, SLC1A4, RBAK, CCDC30, CBFB, BOC, PPP1CB, CDC42EP3, JSRP1, POGZ, YWHAZ, CLCN6, KCTD18, HSPA1L, PSD4, ZNF281, MATCAP1, IGFBP3, NEO1, ZFP42, ZSCAN25, DAB2, PFAS, KPNA6, TTYH2, FUNDC1, LRRC58, RUNDC3B, WDR37, ZNF554, DCLK2, TIAM2, ASPM, FREM1, ZDHHC17, SETD1A, LOXL3, CFAP69, COL11A2, PCDHGC3, DENND1A, TRMT5, STPG4, ACVR2B, C8orf82, SLC8A1, PXMP2, CLASP2, JAKMIP1, SAP25, CDC14B, TREM2, DAZAP1, SNX1, B3GNT5, PTPRG, UTRN, FARP1, SDIM1, SLC35E2B, DYNC2I1, FUS, SLC25A43, HCFC1, SLC8A2, NCAM2, EFHB, GARNL3, LDLR, CDK3, ZNF687, POLR3H, MYADM, CEP135, ARID1B, C6orf141, IRAK1, SLC16A7, LAMC2, SLITRK4, SLC26A2, CORO7-PAM16, B2M, SEC22C, ITGB5, BMPR2, AQP3, ASXL2, CLOCK, TGM6, COL6A3, IL6R, ZBTB5, APPL1, NMNAT3, THAP9, ZNRF3, RASA1, CPLX1, SHC3, P2RX7, AGPAT4, LENG9, BEX1, IER2, LRATD2, HRK, LIMS1, ZMIZ1, ALPK1, DNAH6, ZNF628, TSEN2, EWSR1, TTC39C, BBS9, ABCC5, ZNF449, TTF2, SPRY1, SLC12A5, LURAP1L, CPNE3, CSDC2, ERP44, BAHCC1, ZNF507, HNRNPM, CIRBP, FOXRED2, SLC37A4, WWTR1, CDK19, CXorf66, TXNIP, ZNF320, FAM180A, TBX10, BDH1, FADS2, APOB, C8A, ROBO4, ZNF226, TAB3, CSPG4, RAPGEF2, FBXL16, DDR1, RASA3, IFT88, FCHO2, IMMT, FAM20B, OAS1, MEF2A, STXBP5, SLC27A3, EVL, ATXN1, ZSCAN20, AKAP9, KAT6B, CHML, FGD6, DHTKD1, FAM117A, COL8A1, SQLE, TCF12, SPIN1, USP13, ZNF436, LGR4, FBRSL1, HMBOX1, SEPTIN5, ILF3, FAN1, STAG2, KLF9, MAP3K1, CTPS2, GPRC5B, NR2F1, HOXB3, CNTRL, SLFN13, STXBP4, RNFT2, CFAP144, PCDH18, NAA16, PANK4, PPOX, PCDHB14, ZNF112, INCENP, LSMEM1, OXR1, PRC1, MYLIP, CPLANE1, MTMR4, TBX2, LRAT, GJB3, MACIR, STK26, ALDH6A1, DOCK4, AP1S2, SH3YL1, LMNB2, JCAD, SPATA17, AHNAK, KRTAP3-2, PNPLA4, STEAP2, ARID3B, RSAD1, WDR4, YIPF4, SAA4, RNF125, ANO9, DENND4B, GNAL, CXCL14, LSS, ZZZ3, KLF3, MED12, NFIC, IDI2, PRPH, KLF6, NR4A3, GNG12, TSTD1, MYO9A, MKS1, CCDC63, CGN, LMLN, TET2, KRTAP16-1, ME3, SOX6, PCDH10, GRIA1, CAPS2, PPP1R12B, CALML4, KRAS, ANKRA2, HDAC6, NOTCH2, HADH, NOTCH4, SOS1, STXBP5L, SLA, EML4, TANC2, DCHS1, PHC3, SFPQ, UBD, SGCD, ZHX3, PKNOX1, MLLT6, ZMYM3, SDCBP2, BPTF, GRK5, SSH1, SRSF2, GPR160, FAM25C, PRPF40B, RAD21, MEX3B, APOL1, DENND6A, PARP1, XIAP, LCLAT1, RNF24, FZD5, AXIN2, ARFGAP2, WDR7, DENND11, SLC16A13, DLG3, KBTBD4, ATP2B2, GNB5, ANKEF1, LPAR1, ANO1, VEPH1, CYP51A1, HDAC8, CGA, PPP2R1B, TMEM80, GFRAL, CCNB3, SRSF3, RAB22A, ACADSB, GPR157, ZNF70, CD163L1, PTGER4, LZTFL1, IFI44, ATP2B4, SKI, ADAM12, SPAST, SIGLEC16, HYAL3, JARID2, HTN1, SKIL, GEMIN2, MOB3A, SRSF4, HPSE, ATXN3, CCDC121, ENOSF1, CRYBG2, PTGR3, RAI1, TULP3, RSAD2, VARS2, GPRASP1, GNGT1, CYRIA, TCERG1, HRH4, PSD3, HMGN2, RAPGEF1, GNAZ, COXFA4L3, AGO4, SLC4A3, ZNF362, GALNT7, ABCC12
Column: 41388_2020_1302_MOESM4_ESM.xlsx-Dormancy_entry-Unnamed_2
Caption: lists including log2FC and p-values of different Venn areas are given in Supplementary Tables **1**  Supplementary table 1

Genes (210): ANPEP, FAM110B, COL16A1, ERI1, DRAM1, RAB27B, H2AC21, BDNF, NINJ1, BASP1, RCAN2, CEP170B, EPSTI1, MVD, LIPG, H2AC25, PCDHA4, IRAK1BP1, GAD1, FHIP1A, GSE1, TSPAN3, PCDHA12, HMGN3, KCNE2, SDC4, CNTRL, DRC10, SLC23A3, SOBP, LDHC, SERPINB5, VWCE, DTX4, YWHAE, TRANK1, RPL3L, SLC12A7, OSCP1, APOE, DENND2D, CCND1, CETN3, KIAA1217, PGPEP1, IFT70A, ATOX1, VEGFA, ABI3BP, BBS12, EPB41L4B, ANKEF1, ACTRT3, MYO3B, VIT, EHF, SORD, LDHAL6A, DHDH, NRP2, CLDN1, MYBPHL, CCDC85A, MAFK, XKR4, MTHFD2L, LRRC15, CCDC181, ZZZ3, ZNF709, CASZ1, SCARA5, UCHL1, HNRNPA0, MAOA, AMN, TRIQK, SEMA3B, SOCS2, FBXO27, EFR3B, MAP1A, CCPG1, H4C13, SMIM5, SCG2, F2RL1, SYN2, ATG10, TOR4A, ARSD, SLC35F3, KCNJ8, JAG1, PSPH, IL20RB, STON1, MAGED2, SELENBP1, H2AC8, NAALADL2, KRTAP10-10, MDP1, PCDHB7, MARVELD2, HSD17B13, GDPD2, ALDH1L2, INMT, H4C8, ALPK3, RPS27L, PIDD1, HTR7, PLEKHJ1, ST3GAL4, PRKCH, HES6, ANKRD2, COQ8A, CLU, FAM170A, GTF2A1L, GLOD5, GOLGA8B, DYNLT1, SPOCK2, FBLN5, KRT80, H3C1, SBSPON, FBXO25, MYOC, DGKA, FGGY, TNFRSF11B, PRDM11, COL2A1, DIPK1C, COL4A1, TMEM132A, ZMAT3, TNFAIP2, NSMCE4A, LAMA2, TCAP, HYKK, ATP11C, PITPNM3, CATSPER3, ZNF287, POSTN, CLVS1, TRDMT1, RINL, DMBT1, IGFL4, SCGB1D1, KLF5, NTRK2, GPC1, TNFRSF17, HOXA6, PLEKHA4, IL13RA2, SMCO2, QPRT, WASF2, MT3, CRISPLD2, CAPN14, SPTBN5, GARIN1A, S100A2, SUPT3H, KLF1, SRSF7, PLXNA2, CIB2, RAB7B, PDE5A, VEGFC, HID1, DNAI3, RHOV, ROPN1, GCH1, ARHGAP28, MOK, ITM2A, PSAT1, DCUN1D3, MAPK8IP2, IGF2, HPSE, VPS51, ARHGEF4, ABCG2, CARD9, AHNAK, CYP2S1, GUCA1C, FRAS1, PPDPFL, LTBP1, H2AC11, COL7A1, POLR2F, MT-ND6, ELMOD1
Column: 41388_2020_1302_MOESM4_ESM.xlsx-Dormancy_entry-Unnamed_8
Caption: lists including log2FC and p-values of different Venn areas are given in Supplementary Tables **1**  Supplementary table 1

Genes (608): PATJ, ZNF468, FSTL3, WDR19, TNFAIP6, SPRR2F, KIAA1328, FYB1, CDKN1A, YBX3, TRIML2, IKBIP, HSPB2, PLAAT1, ACSL3, STARD9, HBEGF, SPANXB1, SPG7, HNRNPDL, SAA1, MORC4, H2BC15, ENC1, RASD1, RALGPS1, PJVK, FZD7, IRF7, SYNE2, OSGIN1, FAM90A7, H2AC4, CYP27A1, KRT17, FBXO25, C2CD5, ETV7, CRYL1, ANKDD1A, H3C15, GALNT3, AK1, ILF3, ESPL1, B4GALNT4, TMEM119, H1-10, FCSK, MCUB, PLA2G4A, ZNF33B, JDP2, HNRNPD, BMF, ATF3, BEST1, HOXA2, MYC, LGALS9, OAS1, S1PR4, LYPD6, IRAK2, MBOAT1, MRPL19, SEPTIN3, IL34, MC3R, AKR1B10, H2AC16, SESN3, RPGR, TRERF1, PCDH17, H4C16, BCAR3, CD82, H4C6, CNNM3, NPRL3, H2BC14, DHRS2, ANKEF1, ABCD3, HLA-B, HOXA3, CLTRN, HAND2, GPAM, RAMP1, H2BC17, ARMC2, TCTN2, H3-5, NRG1, SERPINE1, TCN1, DACH1, MYO1D, HS3ST3B1, IL4R, PLK3, H2AC1, APCDD1, EDA2R, CHAC1, LUZP2, HOXB9, NNMT, PBX1, EEF1A2, ABI2, IFIH1, GPT2, IFI6, HSPB8, PTPRR, POMT2, FRMD4A, CFAP251, HAS3, DEFB1, ASPG, MPND, MLLT11, SARS2, AMD1, LBR, LIX1L, FBXL2, TMTC4, BST2, POPDC2, PNLIPRP3, PCDH10, H2AC14, NUPR1, NXPH4, NAPEPLD, ZNF22, RBMX, SLC2A3, CCL20, ROPN1B, H2BC13, ZNF813, H1-5, RHOBTB1, BTG2, ISG15, ZNF704, HSD17B11, GADD45A, PLK1, HGH1, IFITM1, RASAL1, ZG16B, DSTYK, CAPG, ICAM2, EPHA3, TINCR, CST7, RECK, KIF11, KIFAP3, EFNB3, PDGFB, CHI3L2, F2R, KBTBD7, CTSS, ETV4, H3C10, H1-1, THY1, CNTRL, TSPAN1, SVOP, MDM2, WIPF1, BEX2, SH3TC2, PRKCD, MR1, EGR1, SLC25A10, PML, TATDN3, HHAT, SEMA3E, KANK1, SLC1A1, CDK19, PODXL, GCA, PTBP2, ALG9, LIPT2, APCDD1L, BCOR, ZC3H12A, TTC23, GLIPR1, EFEMP1, ALDH5A1, S100A3, CARD16, H3C11, ARHGDIA, PAIP2B, ZNF816, CXCL2, FAS, C1S, IFI30, KLF12, ID3, PTGES, GSAP, IFNLR1, TMEM170B, ACKR4, HNRNPLL, IL21R, H2AC12, PHF19, H4C2, ZNF611, CEACAM20, BCAS1, H2AC13, IL32, BTBD3, ARHGAP42, MAMDC4, COQ3, EPSTI1, PTX3, H2BC5, FREM1, IL7R, MANEA, RNF144B, NOL4L, C11orf96, SRGN, NGFR, IQCK, TMEM255B, C3, BICRAL, CXCL3, FIGN, ACP5, CCL2, ERBB3, AMOT, CERT1, FGF12, CRLF1, BDKRB2, TDRD3, ELAPOR1, ADGRG6, H2BC12, ADAMTS1, PACRGL, SMAD2, TNFSF9, CSTPP1, TRIM22, IL15, GNA15, TRIM3, H2AC19, SLC19A2, GCDH, EPHB3, KMT2E, ACSS2, H4C3, AGTRAP, ARMC9, CEBPD, RPS6KA3, PTPRU, RGS16, H3C8, MITF, AEN, ZNF671, PCSK5, KRT15, CASP1, NECTIN4, AKNA, FRAT1, ZNF285, ATP1A1, CLYBL, SP5, MMD2, RTEL1, FBLIM1, SPRR2D, ID4, SUSD5, HMGCS1, H2AC17, OPTN, LPAR6, PLD2, FGFBP2, ZNF28, CSTA, A2M, H2AC15, KLK6, H3C2, SLX1A, ZZZ3, H4C5, COL5A3, ECM1, IKZF2, IL1A, LIPE, HMGB2, STC2, ZNF784, CASZ1, OPN3, RNF152, RPS6KA5, UNC5C, ITIH6, ANKS1A, HMGCR, ZNF169, XAF1, NOPCHAP1, VASN, TRAF1, TAF5, H3C12, SEPTIN4, SESN2, CHN1, BRD4, H3C4, ACSL5, ATP10B, H2BC18, CYP1A1, TIGAR, H4C9, GLT8D2, ADAMTS3, SOCS2, DOCK10, NFATC2, UNC80, H4C7, ANGPTL4, LCN2, C19orf25, PDE7B, SOD2, CHL1, NFKBIA, MDK, MSMO1, TBC1D4, SNCA, RARRES1, PPARG, NUCKS1, EMP2, NADK2, SAA2, SOCS3, LIPH, RGS12, CD70, HLA-C, MTHFD2, H4C8, KCTD3, AQP1, CAP2, CKB, NCS1, ST8SIA5, SDC1, LY6D, QRICH2, DEPTOR, ASNS, LAPTM5, CST5, PDGFRA, LAD1, NCKAP5, HNRNPA1L2, SNAI1, CCL7, APLP1, EFR3B, H2BC9, CXADR, WDR91, SLC39A11, H2BC11, PRODH, MFAP2, SYCP2, LEMD1, ZNF845, PTPRB, KRT3, ITIH5, C5orf46, ADAMTS9, KLF6, ABAT, SYTL2, SGK1, HYI, HOXD9, H2AC20, LEPR, SLC14A1, IL6, HS3ST3A1, FETUB, BRWD1, H2BC3, SEPTIN10, SDSL, HOXD8, BIRC3, RHOBTB2, CLK2, ENTREP1, L3MBTL1, SEMA6D, GDF15, GALNT5, LHPP, LOXL1, TTC7B, LMF1, NFE2L3, POGLUT3, H2BC26, ARHGEF37, DUSP5, FDXR, SLAMF7, BBC3, CXCL8, LGALS7B, IRX2, TREM2, RGS4, ATP6V1B1, KITLG, TOP2B, H1-0, ANP32E, STEAP1B, LIFR, PPP2R5A, MGP, TNFRSF6B, H4C12, H1-4, HDAC4, ZNF578, ENOX1, COXFA4L2, PCOLCE2, ZNF765, H4C1, DKK1, CAPN15, CHKB, LCE1B, SAP30, MYO10, ABCA12, H2AC7, PRRX1, FAM117B, IL1R2, CEP68, H2AC6, GRAMD1C, ENPP1, CH25H, LY96, RAPGEF4, OASL, ALDH1A1, APOBEC3H, FLT1, LAMC3, TENT5B, PIGO, IGFBP7, GLYATL2, KREMEN1, UBASH3B, PHLDA3, MAP2, ZNF816-ZNF321P, AXL, PGCKA1, TMT1A, H2BC21, LNX1, STXBP6, NUDT3, SULF2, PYROXD2, TP53I11, PCDHB5, CYSRT1, ACVRL1, PTCH1, RBMS3, HOXA6, TRA2B, SLC35E3, SAMD13, RELB, H4C15, CCPG1, MT-ND5, ASPRV1, PTGFR, SNX1, STRA6, MBNL3, DAPL1, TRIL, PRSS1, ZNF761, CHST9, RNASE1, GM2A, MFSD12, H3C6, CD68, HIRIP3, SH3BGR, H2AC11, SPHK1, H4C4, KYNU, HES4, FSTL5, POU2F3, RGS2, FKBP1B, ELOVL6, SLC35B2, LMO4, LRFN3, TMEM106B, DCT, RAC3, OGDHL, POC1B-GALNT4, HEY2, PSTK, ARID2, ZNF618, LAMB3, SNX10, H3C3, AIG1, H1-3, FAR2, TM4SF1, RRM2B, ZNF395, B3GALT1, ADGRB1, CCN2, C1R, NLGN1, STAG1, CXCL1, SOX5, EPAS1, FOXP2, ARRDC4, PRDM2, PAPPA, ADA, PDE2A, DEPDC1B, SEMA5A, PTPN13
Column: 41388_2020_1302_MOESM4_ESM.xlsx-Dormancy_entry-Unnamed_14
Caption: lists including log2FC and p-values of different Venn areas are given in Supplementary Tables **1**  Supplementary table 1

Paper: PMC7253351 (part 2 of 2)
